Paper: PMC10804680
Source: Rummagene, which extracts columns of genes from supplementary tables. Genes are given as human symbols even where the study used another organism, and not in the table's order.

Column: PRO-33-e4859-s004.pdf-1-IRF2BPL
Genes (53): KHDC4, KIAA1217, KIDINS220, KMT2D, KRT6A, LANCL2, LARP4, LARP4B, LAS1L, LONP1, MALT1, MAP2K2, MAP4K4, MARF1, MYO1C, NCOR1, NFIC, NIPBL, NKRF, NSD3, NUP50, OTUD7B, PABPC1, PDLIM5, PFDN2, POGZ, POLR1B, POP1, PPP4R1, PRRC2C, PTBP1, RADX, RANBP9, RPL30, RPL34, RPN1, RPS12, RPS4X, RPS9, RSRC2, SEC24B, SEC61A1, SH2D4A, SIPA1L3, SLC25A3, SLC2A1, SLU7, SMAP1, SMARCC2, SMG7, SMN1, SNTB2, SPART

Column: PRO-33-e4859-s004.pdf-2-SRP14
Genes (25): SRPK2, STAT3, SUB1, SYDE1, SYNRG, TAF4, TCF20, TECR, TIMM50, TNRC6A, TRIM25, TRIM33, TRIP13, TRIP6, TRMT6, TRPS1, TUBB4B, WDR46, YLPM1, YPEL2, YTHDF3, ZC3H18, ZC3H4, ZCCHC3, ZMYM1

Column: PRO-33-e4859-s004.pdf-3-Unnamed_0
Genes (23): ADSS2, AGFG1, AGO2, ATXN2L, CCNT1, CCT2, CEP85, CNOT1, COPB1, CTNND1, CTPS1, CUX1, DDX39A, DDX42, DDX5, DDX6, DNMT1, EDC3, EEF1D, ELAVL1, ENAH, FASN, G3BP1

Column: PRO-33-e4859-s004.pdf-4-GART
Genes (53): GATAD2B, GPC2, HABP4, HCFC1, HELLS, HPRT1, HSP90AA1, HSPH1, IGBP1, IGF2R, ILF3, KIF23, KRT8, LARP4B, MATR3, MTA2, NCOR1, NCOR2, NDE1, NECAP2, NSUN2, NUMA1, NUP214, PDIA6, PFKP, PIK3C2A, PMS1, POLA1, POLR3F, PRKDC, PRPF4, PRPF8, PRRC2B, PRRC2C, PSME3IP1, PTBP1, RBM27, RBM33, RFC4, RPL10A, RPL13, RPL18, RPLP0, RPN1, RPS25, RPS4X, SEC24A, SEPTIN9, SERPINH1, SF1, SF3B3, SH2D4A, SLC25A6

Column: PRO-33-e4859-s004.pdf-5-SLTM
Genes (21): SNRPD3, SNW1, SQSTM1, STAU1, SUGP2, TAF15, TAF9B, TARDBP, TMPO, TRIP6, UBR3, UPF1, USP10, VARS1, VIM, XRN1, YAP1, YPEL2, YTHDF2, YTHDF3, ZC3H14

Column: PRO-33-e4859-s004.pdf-6-Unnamed_0
Genes (26): ADSS2, AFDN, AGFG1, AGPS, AHDC1, ANKHD1, ARHGAP29, ARID1A, ARID2, ASAP1, ASCC3, ATXN2L, BAG3, BCORL1, BRD4, CACUL1, CCAR1, CCAR2, CCDC88A, CDKN2AIP, CEP170, CEP192, CEP85, CFDP1, CHD7, COL11A1

Column: PRO-33-e4859-s004.pdf-7-CPSF2
Genes (54): CPSF7, CSDE1, CTNND1, CUX1, CYP27B1, DCP1A, DCPS, DIAPH2, DOCK7, DTD2, EEF1D, ELAVL1, EMSY, ENAH, ERC1, ESYT1, EXOSC10, FNBP1L, FRMD4B, GATAD2B, GCN1, GEMIN5, GIT1, GTF2I, HCFC1, HNRNPA0, HNRNPF, HSPA8, HSPB1, ICE2, IL16, KDM6B, KHDC4, KIAA1217, KIF26B, KIFBP, LARP4B, LRP6, MAP2K3, MASTL, MBD3, MGA, MINK1, MTA2, MTREX, MYO3A, MYO6, MYO9B, NAV2, NCOA3, NCOR2, NFIC, NFIX, NFRKB

Column: PRO-33-e4859-s004.pdf-8-NIBAN2
Genes (54): PABPC1, PALS1, PATL1, PDLIM5, PHAX, POGZ, POLA2, POLR3F, POM121C, PPFIA1, PPP2R3A, PRPF18, PSPC1, PXN, QKI, RAN, RAVER1, RBM12, RBM14, RFC4, RPL30, RPRD2, RYR2, SATB2, SBNO1, SCYL1, SEC23IP, SEC24B, SH2D4A, SIPA1L3, SMARCC2, SMG7, SMN1, SPATA31E1, SPDL1, SPG21, SQSTM1, STRBP, STRN, SWAP70, SYNPO, TAF15, TAF4, TAF6, TARDBP, TCF20, TFIP11, TLK2, TMEM132E, TMT1A, TNRC6B, TRANK1, TRIM24, TRIM25

Column: PRO-33-e4859-s004.pdf-9-TRIM33
Genes (21): TRIO, TRIP6, TRMT6, TUBA1A, TUBB4A, TXNL1, TYK2, UBA52, UBR3, USP10, VASP, VCP, XRN2, YLPM1, YPEL2, YTHDF3, ZC3HAV1, ZHX2, ZMIZ2, ZNF318, ZNF609

Column: PRO-33-e4859-s004.pdf-10-Unnamed_0
Genes (26): AKAP13, ARID1A, ARID2, BAG2, BRCC3, BUD13, CAND1, CCDC88A, CCNT1, CCT2, CDK6, CEP192, CEP85, CRIP1, CRYBG1, DAZAP1, DNAJA1, DNAJA2, DNAJB1, DNAJC7, DPH2, EIF3CL, EIF3E, ELAVL1, FARP1, FOXK1

Column: PRO-33-e4859-s004.pdf-11-FUBP1
Genes (54): GATAD2A, GSPT2, HNRNPH1, HNRNPL, ICE2, INTS6, IRF2BPL, KANK1, KHDRBS1, KIAA1217, LDLR, LYPLA2, MARS1, MINK1, MSH3, NCAPD2, NCOA5, NCOR2, NF2, NFIC, NFIX, NKRF, NOLC1, NUP155, OTUD7B, PCM1, PELP1, PFDN5, PGAM4, PKN3, POGZ, POLR1B, PPIP5K2, PPP4R1, PRPF18, PRPF6, PSMD1, QKI, RACK1, RADX, RALY, RANBP1, RASA1, RAVER1, RBM12, RBM12B, RBM14, RNF40, RPS27, RPS3, RUVBL1, RUVBL2, SAMD4B, SBNO1

Column: PRO-33-e4859-s004.pdf-12-SCAF4
Genes (34): SEC16A, SEC22B, SEC24D, SEC31A, SERPINH1, SF3B6, SFSWAP, SH2D4A, SLC25A3, SNTB2, SPART, SQOR, STRBP, STRN4, SYTL4, TAF4, TBCD, TIPRL, TNPO1, TP53, TRIM24, TRIM33, TUT4, UBAP2, UBR4, VPS13C, WDR33, YPEL2, YTHDC2, ZCCHC3, ZMIZ2, ZMYM1, ZNF638, ZRANB2

Column: PRO-33-e4859-s004.pdf-13-Unnamed_1
Genes (130): ABCE1, ADSS2, AGO2, AHDC1, ANAPC1, ANKHD1, ANKRD17, ATP1A1, ATP5F1A, BAG3, BIRC6, BMP2K, BRD7, CAMSAP2, CANX, CCAR1, CELF1, CFL1, CNDP2, CNOT1, CPSF7, CTNNB1, CWF19L2, DCP1A, DDX52, DHX30, DHX36, DICER1, DMXL1, DOCK10, E2F6, EIF4H, ENAH, ENO1, FAM193A, FOSL1, FXR1, GDI2, GFPT1, GMPS, GPKOW, HNRNPA0, HNRNPDL, HNRNPH1, HNRNPL, HNRNPR, HSP90B1, HSPA1B, HUWE1, INTS6, IRF2BPL, KHDC4, KIAA1217, KIDINS220, KMT2D, KRT6A, LANCL2, LARP4, LARP4B, LAS1L, LONP1, MALT1, MAP2K2, MAP4K4, MARF1, MYO1C, NCOR1, NFIC, NIPBL, NKRF, NSD3, NUP50, OTUD7B, PABPC1, PDLIM5, PFDN2, POGZ, POLR1B, POP1, PPP4R1, PRRC2C, PTBP1, RADX, RANBP9, RPL30, RPL34, RPN1, RPS12, RPS4X, RPS9, RSRC2, SEC24B, SEC61A1, SH2D4A, SIPA1L3, SLC25A3, SLC2A1, SLU7, SMAP1, SMARCC2, SMG7, SMN1, SNTB2, SPART, SRP14, SRPK2, STAT3, SUB1, SYDE1, SYNRG, TAF4, TCF20, TECR, TIMM50, TNRC6A, TRIM25, TRIM33, TRIP13, TRIP6, TRMT6, TRPS1, TUBB4B, WDR46, YLPM1, YPEL2, YTHDF3, ZC3H18, ZC3H4, ZCCHC3, ZMYM1

Column: PRO-33-e4859-s004.pdf-14-Unnamed_1
Genes (9): ADSS2, AGFG1, AGO2, ATXN2L, CCNT1, CCT2, CEP85, CNOT1, COPB1

Column: PRO-33-e4859-s004.pdf-15-CTNND1
Genes (89): CTPS1, CUX1, DDX39A, DDX42, DDX5, DDX6, DNMT1, EDC3, EEF1D, ELAVL1, ENAH, FASN, G3BP1, GART, GATAD2B, GPC2, HABP4, HCFC1, HELLS, HPRT1, HSP90AA1, HSPH1, IGBP1, IGF2R, ILF3, KIF23, KRT8, LARP4B, MATR3, MTA2, NCOR1, NCOR2, NDE1, NECAP2, NSUN2, NUMA1, NUP214, PDIA6, PFKP, PIK3C2A, PMS1, POLA1, POLR3F, PRKDC, PRPF4, PRPF8, PRRC2B, PRRC2C, PSME3IP1, PTBP1, RBM27, RBM33, RFC4, RPL10A, RPL13, RPL18, RPLP0, RPN1, RPS25, RPS4X, SEC24A, SEPTIN9, SERPINH1, SF1, SF3B3, SH2D4A, SLC25A6, SLTM, SNRPD3, SNW1, SQSTM1, STAU1, SUGP2, TAF15, TAF9B, TARDBP, TMPO, TRIP6, UBR3, UPF1, USP10, VARS1, VIM, XRN1, YAP1, YPEL2, YTHDF2, YTHDF3, ZC3H14

Column: PRO-33-e4859-s004.pdf-16-Unnamed_1
Genes (53): ADSS2, AFDN, AGFG1, AGPS, AHDC1, ANKHD1, ARHGAP29, ARID1A, ARID2, ASAP1, ASCC3, ATXN2L, BAG3, BCORL1, BRD4, CACUL1, CCAR1, CCAR2, CCDC88A, CDKN2AIP, CEP170, CEP192, CEP85, CFDP1, CHD7, COL11A1, CPSF2, CPSF7, CSDE1, CTNND1, CUX1, CYP27B1, DCP1A, DCPS, DIAPH2, DOCK7, DTD2, EEF1D, ELAVL1, EMSY, ENAH, ERC1, ESYT1, EXOSC10, FNBP1L, FRMD4B, GATAD2B, GCN1, GEMIN5, GIT1, GTF2I, HCFC1, HNRNPA0

Column: PRO-33-e4859-s004.pdf-17-HNRNPF
Genes (104): HSPA8, HSPB1, ICE2, IL16, KDM6B, KHDC4, KIAA1217, KIF26B, KIFBP, LARP4B, LRP6, MAP2K3, MASTL, MBD3, MGA, MINK1, MTA2, MTREX, MYO3A, MYO6, MYO9B, NAV2, NCOA3, NCOR2, NFIC, NFIX, NFRKB, NIBAN2, PABPC1, PALS1, PATL1, PDLIM5, PHAX, POGZ, POLA2, POLR3F, POM121C, PPFIA1, PPP2R3A, PRPF18, PSPC1, PXN, QKI, RAN, RAVER1, RBM12, RBM14, RFC4, RPL30, RPRD2, RYR2, SATB2, SBNO1, SCYL1, SEC23IP, SEC24B, SH2D4A, SIPA1L3, SMARCC2, SMG7, SMN1, SPATA31E1, SPDL1, SPG21, SQSTM1, STRBP, STRN, SWAP70, SYNPO, TAF15, TAF4, TAF6, TARDBP, TCF20, TFIP11, TLK2, TMEM132E, TMT1A, TNRC6B, TRANK1, TRIM24, TRIM25, TRIM33, TRIO, TRIP6, TRMT6, TUBA1A, TUBB4A, TXNL1, TYK2, UBA52, UBR3, USP10, VASP, VCP, XRN2, YLPM1, YPEL2, YTHDF3, ZC3HAV1, ZHX2, ZMIZ2, ZNF318, ZNF609

Column: PRO-33-e4859-s004.pdf-18-Unnamed_1
Genes (39): AKAP13, ARID1A, ARID2, BAG2, BRCC3, BUD13, CAND1, CCDC88A, CCNT1, CCT2, CDK6, CEP192, CEP85, CRIP1, CRYBG1, DAZAP1, DNAJA1, DNAJA2, DNAJB1, DNAJC7, DPH2, EIF3CL, EIF3E, ELAVL1, FARP1, FOXK1, FUBP1, GATAD2A, GSPT2, HNRNPH1, HNRNPL, ICE2, INTS6, IRF2BPL, KANK1, KHDRBS1, KIAA1217, LDLR, LYPLA2

Column: PRO-33-e4859-s004.pdf-19-MARS1
Genes (76): MINK1, MSH3, NCAPD2, NCOA5, NCOR2, NF2, NFIC, NFIX, NKRF, NOLC1, NUP155, OTUD7B, PCM1, PELP1, PFDN5, PGAM4, PKN3, POGZ, POLR1B, PPIP5K2, PPP4R1, PRPF18, PRPF6, PSMD1, QKI, RACK1, RADX, RALY, RANBP1, RASA1, RAVER1, RBM12, RBM12B, RBM14, RNF40, RPS27, RPS3, RUVBL1, RUVBL2, SAMD4B, SBNO1, SCAF4, SEC16A, SEC22B, SEC24D, SEC31A, SERPINH1, SF3B6, SFSWAP, SH2D4A, SLC25A3, SNTB2, SPART, SQOR, STRBP, STRN4, SYTL4, TAF4, TBCD, TIPRL, TNPO1, TP53, TRIM24, TRIM33, TUT4, UBAP2, UBR4, VPS13C, WDR33, YPEL2, YTHDC2, ZCCHC3, ZMIZ2, ZMYM1, ZNF638, ZRANB2

Column: PRO-33-e4859-s002.pdf-0-Cluster
Genes (49): ANAPC10, ANAPC13, ANAPC16, ANAPC2, ANAPC4, ANAPC5, ANAPC7, BPTF, BUB1B, BUB3, CCT2, CDC16, CDC20, CDC23, CDC26, CDC27, CDK6, CFDP1, DMAP1, FZR1, H2AC8, H2BC11, H3-7, H3C11, H3C12, H3C13, H3C14, H3C15, H3C2, H3C3, H3C4, H4C14, H4C6, HDAC3, HMGXB4, MAD2L1, NCOR2, NR3C1, PGR, PPARA, RARA, RPAP3, RUVBL1, RUVBL2, RXRA, TNPO1, TP53, TRIM24, TRIM33

Column: PRO-33-e4859-s002.pdf-1-HIST1H4B
Genes (49): ACTB, ACTR5, BCL2L1, CCNA2, CCND1, CCND3, CCNE1, CCT3, CCT4, CCT5, CCT6A, CCT6B, CCT7, CCT8, CDKN2C, CREBBP, EP300, FUS, H2AC4, H3-3A, H3-3B, H3-5, H3C1, H3C10, H3C3, H3C6, H3C7, H3C8, H4C1, H4C11, H4C12, H4C13, H4C15, H4C16, H4C3, H4C4, H4C5, H4C8, H4C9, HMGB1, HNRNPD, HNRNPM, INO80, INO80B, INO80C, MCM10, MDM2, MDM4, TP53BP1

Column: PRO-33-e4859-s002.pdf-2-Unnamed_0
Genes (47): BIRC6, CANX, CNDP2, DDX52, E2F6, EIF4H, ENO1, FAM193A, GFPT1, GPKOW, GTF2A1, HSPA1B, KIDINS220, KMT2D, LANCL2, LONP1, MALT1, MAP2K2, SGF29, STAT3, SUB1, SYDE1, SYNRG, TADA1, TADA2B, TAF1, TAF10, TAF11, TAF12, TAF13, TAF1L, TAF2, TAF3, TAF4, TAF5, TAF5L, TAF6, TAF6L, TAF7, TAF7L, TAF8, TAF9, TBP, TCF20, TNRC6A, WDR46, ZC3H4

Column: PRO-33-e4859-s002.pdf-3-TUBB4B
Genes (50): ANKRD17, ATP1A1, BMP2K, BRD7, CAMSAP2, CELF1, CFL1, CWF19L2, DDX39A, DDX5, DHX30, DHX36, DICER1, DMXL1, DOCK10, FOSL1, FXR1, G3BP1, GMPS, HNRNPDL, HNRNPR, KRT6A, LAS1L, MAP4K4, MARF1, MATR3, MYO1C, NIPBL, NSD3, NSUN2, NUP214, NUP50, PDIA6, PFKP, POP1, RANBP9, RSRC2, SLC2A1, SLTM, SMAP1, SRPK2, SUGP2, TECR, TIMM50, TMPO, TRIP13, TRMT6, TRPS1, VIM, ZC3H18

Column: PRO-33-e4859-s002.pdf-4-FASN
Genes (50): ATXN2L, BRD4, CCAR2, CTPS1, DDX6, DIAPH2, DTD2, EDC3, GART, GPC2, GTF2I, HABP4, HELLS, HNRNPF, HPRT1, HSP90AA1, HSPB1, HSPH1, IGBP1, IGF2R, ILF3, KIF23, KRT8, NCOA3, NDE1, NECAP2, NUMA1, PIK3C2A, PMS1, PPIB, PRKDC, PRRC2B, PSME3IP1, PSPC1, RBM27, RBM33, SEC24A, SF1, SLC25A6, SRSF8, STAU1, TFIP11, TLK2, TXNL1, VARS1, VASP, XRN1, YAP1, YTHDF2, ZC3H14

Column: PRO-33-e4859-s002.pdf-5-SYNPO
Genes (49): AKAP13, BUD13, CAND1, CRIP1, CSDE1, DAZAP1, DCPS, DNAJA1, DNAJA2, DNAJB1, DOCK7, FARP1, GEMIN5, ICE2, KANK1, KHDRBS1, LDLR, LYPLA2, MASTL, MINK1, MSH3, NCOA5, NOLC1, PATL1, PELP1, PGAM4, PKN3, PPIP5K2, RALY, RASA1, RBM12, RBM12B, RNF40, RPRD2, SEC16A, SEC24D, SQOR, STRN, STRN4, SYTL4, TBCD, TIPRL, TNRC6B, TUBB4A, TUT4, UBAP2, YTHDC2, ZMIZ2, ZNF609

Column: PRO-33-e4859-s002.pdf-6-DPH2
Genes (50): AGO2, AHDC1, ANKHD1, BAG2, BAG3, CCAR1, CCDC88A, CNOT1, CPSF7, CRYBG1, DCP1A, DNAJC7, FOXK1, FUBP1, HNRNPA0, HNRNPH1, HNRNPL, IRF2BPL, KHDC4, NF2, NFIC, NKRF, PCM1, PDLIM5, PPP4R1, PRPF18, PRRC2C, PTBP1, RADX, SAMD4B, SBNO1, SCAF4, SEC22B, SEC24B, SEC31A, SFSWAP, SIPA1L3, SLC25A3, SNTB2, SPART, STRBP, TRIM25, UBR4, VPS13C, YLPM1, YTHDF3, ZCCHC3, ZMYM1, ZNF638, ZRANB2

Column: PRO-33-e4859-s002.pdf-7-AGFG1
Genes (50): ADSS2, AGO1, AGO3, ARID2, CCNT1, CEP192, CEP85, CUL1, CUL4B, CUX1, DCP1B, DCP2, DDX19B, EEF1D, EIF4ENIF1, ELAVL1, ENAH, GOSR2, GTF3C5, HCFC1, KIAA1217, NAPA, NFIX, NOL9, NUP62, NUP88, PBRM1, POGZ, RAVER1, RBM14, RBX1, SCFD1, SEC13, SEC23A, SEC23B, SEC24C, SERPINH1, SH2D4A, SNX8, SQSTM1, STX12, STX5, TAF15, TARBP2, TARDBP, TEX10, TRIP6, UBR3, USP10, WDR18

Column: PRO-33-e4859-s002.pdf-8-Unnamed_0
Genes (37): INTS10, INTS13, INTS14, INTS15, INTS2, INTS3, INTS4, INTS6, INTS6L, INTS7, MED1, MED10, MED12, MED13, MED14, MED15, MED16, MED17, MED23, MED24, MED25, MED27, MED29, MED31, MED4, POLR1B, POLR2C, POLR2D, POLR2G, POLR2H, POLR2J, POLR2L, POLR3F, PPP2CA, PPP2CB, PPP2R1A, ZMYND8

Column: PRO-33-e4859-s002.pdf-8-MSH2
Genes (13): CNOT11, CNOT2, CNOT3, CNOT6, CNOT6L, CNOT7, CNOT9, EVL, MSH6, NANOS1, NANOS2, QKI, TES

Column: PRO-33-e4859-s002.pdf-9-Unnamed_0
Genes (19): ACTL6A, APC, BCL9, BTRC, CDH1, CTNNA1, CTNNBIP1, CTNND1, FER, FYN, LEF1, SMARCA2, SMARCA4, SMARCC2, SMARCD1, SMARCD2, SMARCD3, SRC, YES1

Column: PRO-33-e4859-s002.pdf-9-POLR2E
Genes (31): CRCP, CTNNB1, INTS1, INTS11, INTS12, INTS5, INTS8, INTS9, NABP2, POLR1A, POLR1C, POLR1D, POLR1F, POLR2A, POLR2B, POLR2F, POLR2I, POLR3A, POLR3B, POLR3C, POLR3D, POLR3E, POLR3G, POLR3GL, POLR3H, POLR3K, PPP1CB, PPP2R1B, ZBED8, ZNF592, ZNF687

Column: PRO-33-e4859-s002.pdf-10-Unnamed_0
Genes (49): ABCE1, ALYREF, ATXN2, CARM1, CASC3, DDIT4L, DEK, DNMT1, EIF3CL, EIF3E, EIF4A3, EIF4G1, GSPT1, GSPT2, HUWE1, LARP4B, MAGOH, NXF1, OTUD7B, PABPC1, PAIP2, RACK1, RBM8A, RNPS1, RPL10A, RPL13, RPL18, RPL30, RPL34, RPL9, RPLP0, RPN1, RPS12, RPS13, RPS25, RPS27, RPS3, RPS4X, RPS9, SEC61A1, SMG1, SMG7, SRP14, SRRM1, TNRC6C, UPF1, UPF2, UPF3A, UPF3B

Column: PRO-33-e4859-s002.pdf-11-RPS18
Genes (50): ETF1, RACK1, RPL11, RPL12, RPL14, RPL17, RPL18A, RPL19, RPL21, RPL22, RPL23, RPL23A, RPL24, RPL26, RPL27, RPL28, RPL3, RPL32, RPL36A, RPL37, RPL37A, RPL38, RPL39, RPL7, RPL7A, RPL8, RPLP2, RPS10, RPS10-NUDT3, RPS11, RPS14, RPS15A, RPS16, RPS17, RPS19, RPS21, RPS23, RPS24, RPS26, RPS27A, RPS28, RPS3A, RPS5, RPS6, RPS7, RPS8, RPSA, SEC61B, SEC61G, UBA52

Column: PRO-33-e4859-s002.pdf-12-RPL31
Genes (47): BYSL, DENR, EEF1A1, EEF2, EIF1, EIF1AX, EIF2S3, EIF3G, EIF3M, FAU, LTV1, NIFK, NOP2, PELO, PHAX, PNO1, RIOK2, RPL10, RPL10L, RPL13A, RPL15, RPL26L1, RPL27A, RPL29, RPL35, RPL35A, RPL36, RPL36AL, RPL3L, RPL4, RPL5, RPL6, RPLP1, RPS15, RPS2, RPS20, RPS27L, RPS29, SEC63, SERBP1, SRP19, SRP54, SRP68, SRP9, TSR1, UBB, UBC

Column: PRO-33-e4859-s002.pdf-13-Unnamed_0
Genes (35): ABRAXAS1, BABAM1, BABAM2, CALR, CDC5L, CPSF2, CWC22, DDX20, DDX42, DHX8, GANAB, GEMIN2, HSP90B1, HSPA8, NUP155, PRPF19, PRPF4, PRPF6, PRPF8, RBM22, SF3B3, SF3B6, SHMT2, SLU7, SMN1, SMN2, SNRPD1, SNRPD2, SNRPD3, SNRPE, SNRPF, SNRPG, SNW1, UIMC1, WDR33

Column: PRO-33-e4859-s002.pdf-13-EIF6
Genes (15): BRCC3, EIF2D, EIF3A, EIF3B, EIF3C, EIF3D, EIF3F, EIF3H, EIF3I, EIF3K, EIF3L, HBS1L, RPL17-C18orf32, RPN2, STT3B

Column: PRO-33-e4859-s002.pdf-14-SYF2
Genes (50): AAR2, AQR, BCAS2, BUD31, CCDC97, CD2BP2, CDC40, CRNKL1, CWC15, DDX23, DHX38, EFTUD2, LSM2, LSM3, LSM4, LSM5, LSM6, LSM7, LSM8, LUC7L, LUC7L2, MFAP1, PHF5A, PLRG1, PPIH, PPIL1, PRPF3, PRPF31, PRPF38A, SART1, SF3A2, SF3B1, SF3B2, SF3B4, SF3B5, SMU1, SNRNP200, SNRNP40, SNRNP70, SNRPA, SNRPA1, SNRPB, SNRPB2, SNRPC, SNRPN, SNU13, SRRM2, TXNL4A, XAB2, ZMAT2

Column: PRO-33-e4859-s002.pdf-15-Unnamed_0
Genes (33): ARID1B, BCL7A, BCL7B, DPF2, DPF3, PHF10, PSMA3, PSMA5, PSMA6, PSMB1, PSMB2, PSMB3, PSMB4, PSMB6, PSMB9, PSMC2, PSMC3, PSMC4, PSMC5, PSMD1, PSMD10, PSMD11, PSMD12, PSMD13, PSMD3, PSMD4, PSMD6, PSMD7, PSMD8, PSMD9, SMARCE1, SS18, USP14

Column: PRO-33-e4859-s002.pdf-15-RBM8
Genes (17): ARID1A, CPSF1, CPSF3, CPSF4, CWC27, DNAJC6, FIP1L1, GTF3C3, NUP107, NUP98, PAPOLA, PCF11, SF3A1, SF3A3, SLC25A4, SNRNP40, SYMPK

Column: PRO-33-e4859-s002.pdf-16-Unnamed_0
Genes (19): C1D, DIS3, EIF5A, EXOSC10, EXOSC2, EXOSC3, EXOSC6, IPO13, IPO5, KPNB1, MPHOSPH6, NUTF2, RANBP1, RANBP2, RANGAP1, RCC1, TNPO3, XPO1, XPO5

Column: PRO-33-e4859-s002.pdf-16-PSMD14
Genes (30): ADRM1, CAMSAP1, KIF1A, KIF5A, KIF5B, NCAPD2, NCAPG, NCAPH, NDC80, NUF2, PSMA1, PSMA2, PSMA4, PSMA7, PSMA8, PSMB5, PSMB7, PSMB8, PSMC1, PSMC6, PSMD2, RAN, SMC2, SMC4, STMN4, TUBA1A, TUBA1B, TUBB, TUBB2A, TUBB3

Column: PRO-33-e4859-s002.pdf-17-Unnamed_0
Genes (9): ATP5F1A, ATP5F1B, ATP5MF, ATP5MG, ATP5PD, POLA2, POLD3, PRIM1, PRIM2

Column: PRO-33-e4859-s002.pdf-17-EXOSC8
Genes (39): ARCN1, ATAD5, CHD3, CHD4, COPA, COPB1, COPB2, COPE, COPG1, COPG2, COPZ1, DIS3L, EXOSC1, EXOSC4, EXOSC5, EXOSC7, EXOSC9, GATAD2A, GATAD2B, HDAC1, MBD2, MBD3, MTA1, MTA2, MTA3, PCNA, POLA1, RAD17, RBBP4, RBBP7, RFC1, RFC2, RFC3, RFC4, RFC5, SEPTIN1, SEPTIN11, SEPTIN7, SEPTIN9

Column: PRO-33-e4859-s002.pdf-18-ATPD
Genes (11): ATP5F1C, ATP5ME, ATP5PB, GDI2, PFDN1, PFDN2, PFDN4, PFDN5, PFDN6, TUBA3E, VBP1
